Gene lists read by software from the paper's tables and supplementary files (Rummagene). Names were converted to human gene symbols, whatever the organism studied; row order is not kept.

Genes (6): ADAMTS4, GAPDH, MMP3, MMP13, ADAMTS5, MMP7
Column: ijmm-48-04-05025.nxml--Gene
Caption: Primers were designed using NCBI BLAST (18), the sequences of which are provided in **Table I**  PCR primer informationMMP3ReverseMMP7MMP13ADAMTS4ADAMTS5Col2a1GAPDH

Paper: PMC8416138
